Paper: PMC8666350 (part 3 of 3)
Source: Rummagene, which extracts columns of genes from supplementary tables. Genes are given as human symbols even where the study used another organism, and not in the table's order.

Column: mmc2.xlsx-KIRC-Gene_ID
Genes (1010): AAGAB, ABCA13, ABCB5, ABCD1, ABCG8, ABHD11, ABHD17A, ABL2, ACAA1, ACACA, ACAD8, ACOT12, ACSBG1, ADAM17, ADAM18, ADAM2, ADAM7, ADAMDEC1, ADAP1, ADGRA1, ADGRG7, ADGRL4, ADH4, ADIPOQ, ADPRS, AGR2, AGR3, AHCYL2, AHSG, AICDA, AIDA, AK1, AK3, AKAP8, AKR1D1, ALK, ALOX15B, ALX1, ANGPTL7, ANKRD28, ANKRD34B, ANKRD46, ANKRD9, ANO10, ANXA11, ANXA5, AP3S1, AP5M1, APEH, APELA, APOA2, APOA5, APOC3, AQP2, AQP5, AREL1, ARG1, ARHGAP12, ARHGAP24, ARHGAP26, ARHGAP27, ARHGAP40, ARHGAP45, ARHGEF10, ARHGEF6, ARL14, ARL14EPL, ARL2BP, ARL3, ARMC8, ARRB2, ASB15, ASB5, ASB6, ASCL4, ASPSCR1, ATG12, ATG3, ATG4D, ATP12A, ATP13A5, ATP2B3, ATP5F1B, ATP5MJ, ATP6V0C, ATP6V1G3, ATPAF1, AUH, BAG1, BAIAP3, BAX, BBLN, BCAP29, BCAR3, BCAT2, BCKDK, BFAR, BIVM-ERCC5, BLOC1S6, BMP7, BNIP5, BOD1, BORA, BPGM, BPIFA2, BPNT1, BRINP3, BSND, BTN2A1, BTN3A3, C10orf71, C14orf119, C19orf67, C1orf122, C1orf87, C5, C5orf46, C8A, C8B, CA1, CA10, CACNG4, CALB2, CALCA, CALML3, CALML5, CAMKK1, CAMLG, CAMTA1, CAPN2, CAPSL, CARD8, CARMIL1, CARS1, CASP14, CASP2, CBFB, CBLB, CBLN3, CBR4, CC2D1B, CC2D2A, CCDC102B, CCDC106, CCDC127, CCDC82, CCDC88A, CCKAR, CCL18, CCM2, CCNE2, CCRL2, CD164L2, CD1A, CD40, CD46, CD5L, CDC14B, CDC37L1, CDC40, CDH19, CDH5, CDK17, CDK19, CDK5R2, CDR2, CEP20, CEP250, CERS5, CFAP298, CFAP410, CFAP74, CFAP95, CFHR2, CFHR5, CGA, CGAS, CHGA, CHP2, CHRNA1, CHRNA4, CHRNA6, CHUK, CIAO3, CIAPIN1, CIB4, CIPC, CIROZ, CKLF, CLCC1, CLDN8, CLEC16A, CLEC17A, CLEC2D, CLVS2, CNOT9, COA3, COLGALT1, COMMD3-BMI1, COP1, COPS4, COQ10A, CORO1C, COX14, COX16, COX19, CPA1, CPA6, CPB1, CPB2, CPN1, CPNE2, CPNE4, CPNE6, CPNE8, CPSF2, CRABP1, CRBN, CRELD1, CRH, CRIPTO, CRIPTO3, CRISP3, CROT, CRP, CRTC1, CRYBG3, CSGALNACT2, CST1, CST2, CST5, CTIF, CTNNA2, CTNNAL1, CTNNBL1, CTNND1, CUEDC1, CYB5D2, CYB5R2, CYB5R3, CYP1A1, CYP1A2, CYP2A6, CYP2B6, CYP2C18, CYP4F22, CYP4F8, CYREN, DAB1, DACH2, DARS1, DAZAP2, DBF4, DCAF1, DCAF11, DCAF12L2, DCAKD, DCANP1, DCLK3, DCSTAMP, DCTN3, DDB2, DDX41, DEDD, DEF8, DEGS1, DESI2, DGKH, DHRS11, DHX30, DIAPH2, DLX1, DMRT2, DNAJC11, DNAJC5B, DNASE1, DNASE1L1, DNASE2B, DNMBP, DNTT, DOCK4, DPP10, DPY19L1, DRC1, DSTN, DTHD1, DTX2, DYRK2, ECI2, EDEM2, EEF2K, EFEMP2, EFNA1, EHMT1, EIF4A1, ELF5, ELMO2, ELP1, EML2, EN1, EPB41, EPHA5, ERCC5, ERG28, ERGIC1, ERO1A, ETNPPL, EVI5L, EYA3, F2, FABP6, FABP7, FADS6, FAF2, FAM110A, FAM114A1, FAM133A, FAM163A, FAM3C, FARP1, FARP2, FBL, FBN3, FBXO17, FBXO25, FBXO34, FDX1, FEM1C, FGD6, FGF9, FGFBP1, FGL1, FHIP2A, FIP1L1, FLI1, FMNL3, FNIP1, FOXE1, FOXI1, FOXJ3, FOXK2, FOXO1, FRG2C, FRMD7, FTO, FUT9, FXR2, FXYD4, FZD1, GABRA2, GAGE12H, GAGE12J, GAGE2A, GAL, GAL3ST3, GALNT1, GART, GATA4, GCGR, GDAP1L1, GHITM, GINS3, GIT2, GJD2, GLRX5, GLT8D1, GLTP, GMIP, GNB4, GNL2, GOLGA5, GORASP1, GP2, GPC5, GPR150, GPR15LG, GPR19, GPRC6A, GRHL2, GRIA2, GRID2, GSDMC, GSG1L2, GSTM4, GTF3A, GTF3C5, GTSF1, GUCA2B, GUCY1B1, GYS1, H2AC13, H2AC17, H2BC7, H3C8, H4C4, HABP4, HACD3, HAMP, HAUS8, HDHD2, HEATR5A, HECA, HEPACAM2, HERPUD2, HHATL, HHIPL2, HIRA, HLA-DMA, HMGCR, HOXB13, HPCAL1, HRG, HROB, HTATIP2, HTR6, HTRA4, HVCN1, HYAL4, HYCC2, IBSP, ICOS, IDI1, IFITM3, IFNAR2, IFNG, IFNGR1, IFNGR2, IFT22, IFT57, IFT88, IGLON5, IL10RB, IL17RA, INSIG2, INSRR, IPO11, IRF2, IRS4, ITGAD, ITIH1, IVL, IWS1, JKAMP, KBTBD12, KBTBD4, KCNK17, KCNK9, KCNQ2, KCTD3, KCTD8, KIF13B, KIF16B, KIF1A, KIF4B, KIR2DL4, KIR3DL1, KISS1R, KLC2, KLK1, KLK11, KLK15, KLK3, KLK4, KLK6, KLK7, KLRC2, KLRC3, KLRG2, KREMEN1, KREMEN2, KRTAP5-8, KTN1, LAIR2, LAMP1, LARS2, LCOR, LDHB, LDLRAD3, LEMD2, LEPROTL1, LGI3, LHFPL4, LHX1, LHX2, LHX8, LILRA4, LIMS1, LINGO2, LIX1L, LLGL2, LNPK, LPCAT1, LPGAT1, LRP11, LRRC14, LRRC52, LRRC9, LRRTM1, LSM3, LSS, LY6L, LYAR, MACO1, MAD2L1, MAFA, MAG, MAGEA3, MAGEA6, MAGEC2, MAGEF1, MAGI1, MAN2B1, MANBA, MAP4, MAP4K3, MAP4K4, MAPK10, MAPRE2, MARCHF11, MARCHF5, MARK4, MBOAT2, MCCD1, MCM5, MCUR1, MDM2, MED25, MFN1, MICB, MIEN1, MINDY1, MIPEP, MKKS, MMP13, MMS22L, MOB1B, MOGAT2, MPDZ, MPG, MRPL15, MRPL19, MRPL33, MRPL34, MRPL35, MRPL4, MRPL41, MRPS10, MRPS25, MSH4, MSI2, MTMR10, MTMR14, MTOR, MTX2, MUC15, MUC16, MUC17, MUCL1, MVK, MXD3, MXI1, MYB, MYD88, MYEOV, MYH13, MYH7, MYO1A, NAA15, NACA2, NAPEPLD, NAPG, NCAPH2, NCK1, NCS1, NDUFA3, NDUFB3, NDUFB6, NDUFS6, NEIL3, NELL1, NEMP2, NETO1, NFKB2, NFS1, NIPSNAP3A, NKAPD1, NLK, NME8, NMRK2, NMU, NNT, NPHS2, NR0B2, NR3C1, NTNG1, NUDT9, NUP62, NUP88, NXF2B, NXPH2, OARD1, OBP2A, OCRL, ODAD2, ODAM, OGFRL1, OLFM4, ORAI3, ORC4, OVCH2, OVOL2, OXNAD1, OXT, P2RX4, P4HA1, P4HB, P4HTM, PABPC3, PADI3, PAEP, PAFAH2, PAGE1, PAGE2, PAGE2B, PAK5, PAQR3, PAQR9, PARP8, PCDH15, PCDHB1, PCDHB14, PCDHGA10, PCDHGA12, PCDHGA3, PCDHGA4, PCDHGA9, PCDHGB1, PCDHGB2, PCDHGB3, PCDHGC4, PCDHGC5, PCGF3, PCP4, PDE12, PDHA1, PDHX, PDLIM1, PELI1, PELO, PEX2, PGAP6, PGC, PGK1, PGLYRP2, PHF21A, PHF21B, PI4K2A, PIGQ, PIK3C2G, PITPNC1, PIWIL4, PLA2G12A, PLA2G2D, PLA2G2F, PLA2G4D, PLA2G4F, PLK5, PLOD3, PLPPR5, PML, PNLIP, PNP, POFUT4, POGLUT2, POMT1, PON1, POPDC3, POU2AF2, POU3F4, POU4F1, PPDPFL, PPEF1, PPHLN1, PPM1B, PPM1K, PPP1R21, PPP1R37, PPP2R1A, PPP2R1B, PRDM2, PRDX1, PRIM1, PRKAR1A, PRKCD, PRKCG, PRKCH, PRKD1, PRORP, PRR35, PRSS1, PRSS22, PRSS3, PSG4, PSG5, PSMB8, PSORS1C2, PTCD1, PTGER1, PTGES2, PTK2B, PTPN21, PTPN4, PTPRN, PTPRQ, PUS7, PVALB, PYDC1, PYY, RAB5IF, RABGAP1L, RALGPS2, RALYL, RANBP9, RAP2B, RARS1, RASGRP3, RASSF3, RBBP5, RBBP8NL, RBFOX1, RBM18, RBM22, RBM33, RBM46, RDH8, RDM1, RESF1, RFC4, RFX2, RFX5, RGS13, RGS19, RGS8, RGS9, RHBDF2, RHBG, RHOG, RIOX2, RNF123, RNF135, RNF145, RNF223, ROGDI, ROS1, RP2, RPL18, RPL36, RPL36A, RPP14, RPRM, RPS19, RPS2, RPS5, RSPRY1, RTL1, RUFY4, RWDD1, RXFP4, S100G, SACK1B, SACK1E, SALL3, SASS6, SAV1, SCAMP4, SCAP, SCEL, SCO1, SCOC, SDC4, SDF2, SEC22C, SENP3, SEPTIN6, SEPTIN9, SERF2, SERPINB3, SERTAD2, SETBP1, SETDB1, SETMAR, SEZ6L, SFR1, SFXN5, SGO2, SH3BP2, SH3GL1, SH3GL3, SH3RF1, SHOX2, SHTN1, SIGLEC6, SIPA1L2, SIRPA, SIX3, SKIC8, SLC18A3, SLC20A2, SLC24A2, SLC25A3, SLC25A38, SLC25A5, SLC28A3, SLC30A10, SLC30A8, SLC4A10, SLC5A7, SLC6A15, SLC6A2, SLC7A13, SLC9A4, SLF1, SMAP2, SMDT1, SMIM12, SMIM43, SMTNL1, SNAP91, SNCB, SNRPA, SNX10, SOCS4, SOST, SOX11, SPATA12, SPCS1, SPDEF, SPHK2, SPMIP5, SPNS1, SPOCK3, SPOUT1, SPRYD4, SPTA1, SPTAN1, SPTSSA, SRARP, SRPK1, SSBP4, SSTR5, SSX1, ST3GAL2, ST8SIA2, STARD10, STARD3, STK10, STK3, STK4, STOM, STX10, STX4, STX6, SUCLG2, SVOPL, SYNJ2BP, SYNJ2BP-COX16, SYT10, SYT14, SYT4, TAB3, TAC1, TAF1D, TAF2, TAF5, TAGLN3, TAP1, TBATA, TBC1D24, TBL2, TBX5, TCAIM, TCF4, TCHP, TCL1A, TDRD1, TDRD5, TERT, TEX264, TFAP2B, TGFB1, TGIF2-RAB5IF, TICAM2, TIMM10B, TIMM17A, TIMM23, TKFC, TLCD3B, TMEM101, TMEM120B, TMEM135, TMEM140, TMEM145, TMEM14B, TMEM164, TMEM196, TMEM203, TMEM207, TMEM238L, TMEM25, TMEM59, TMIGD2, TMPRSS11A, TMPRSS11D, TMPRSS11E, TMUB1, TNIP1, TNIP3, TOM1L2, TOMM34, TP53, TP53BP2, TPK1, TPP2, TPST2, TRADD, TRAF3IP2, TRAF4, TRAPPC10, TRAPPC2L, TREML1, TRIM13, TRIM41, TRMT2A, TRPM4, TRPM5, TRPV5, TRUB1, TSLIG3A, TSPAN4, TSPYL4, TTC21B, TTR, TUBA1B, TUBA3C, TUBA3D, TUBA3E, TUBAL3, TUBB, TULP3, TXNRD2, TYRP1, TYW3, UBA1, UBA3, UBE2L6, UBL7, UBQLN4, UGT2B15, UMODL1, UPK1A, UPK3A, UQCC1, UQCRFS1, UROS, USP20, USP39, UXS1, VAMP5, VGLL1, VPS16, VPS37A, VPS37B, VPS50, VSNL1, VWA5A, VWA5B1, WDFY1, WDHD1, WDR1, WDR48, WDR75, WDR76, WFDC12, WFDC5, WNT10B, WNT7A, XAGE1A, XYLT2, YWHAB, ZBED11, ZBED3, ZC3H4, ZDHHC20, ZFP69, ZFP69B, ZFYVE1, ZFYVE21, ZFYVE9, ZIC2, ZNF12, ZNF22, ZNF496, ZNF502, ZNF536, ZNF57, ZNF630, ZNF85, ZP1, ZPLD1, ZPR1

Column: mmc2.xlsx-OV-Gene_ID
Genes (2407): AAR2, AARSD1, AASDHPPT, ABCB8, ABCC10, ABCC8, ABCG8, ABHD14A-ACY1, ABHD14B, ABHD16A, ABI1, ABL1, ABT1, ACAA1, ACAD8, ACAT1, ACBD6, ACD, ACKR4, ACO1, ACOT1, ACOT8, ACP2, ACSS2, ACSS3, ACTB, ACTBL2, ACTL8, ACTN4, ACTR2, ACTR5, ACVR1B, ADAM10, ADAR, ADCY8, ADCY9, ADD1, ADGRB3, ADGRE1, ADGRG4, ADIPOQ, ADIPOR1, ADRA1A, ADRB3, ADRM1, ADSL, AFF1, AGAP3, AGBL5, AGK, AGO1, AGO3, AGO4, AGPAT2, AGPAT3, AGPS, AGR3, AGTRAP, AIMP1, AK2, AKAP1, AKAP13, AKAP14, AKAP8, AKAP9, AKR1A1, AKR1B15, AKTIP, ALAS1, ALDH16A1, ALDOA, ALG13, ALG8, ALMS1, ALX3, AMN, ANAPC11, ANGEL1, ANGEL2, ANGPTL5, ANKEF1, ANKFN1, ANKIB1, ANKRA2, ANKRD18B, ANKRD23, ANKRD40, ANKRD44, ANKRD6, ANKRD66, ANKS6, ANP32A, ANTXRL, ANXA4, ANXA9, AP1B1, AP2M1, AP2S1, AP3S1, AP5M1, AP5Z1, APC2, APCDD1L, APELA, APOB, APOBEC4, APOO, APOOL, APPL2, APRT, AQP2, AQP6, ARF1, ARF5, ARFGAP1, ARFGEF1, ARFIP2, ARFRP1, ARHGAP12, ARHGAP21, ARHGAP32, ARHGAP40, ARHGEF10, ARHGEF2, ARHGEF9, ARL3, ARL5A, ARL6IP5, ARL8A, ARMC1, ARMC2, ARMC3, ARMC7, ARMC8, ARMCX1, ARNT, ARPC3, ARPC4-TTLL3, ARPIN, ARRDC1, ARX, ASB1, ASB14, ASCC1, ASCL1, ASMTL, ASXL2, ATAD3B, ATF1, ATG14, ATG3, ATIC, ATP11C, ATP12A, ATP13A2, ATP13A3, ATP5F1C, ATP5IF1, ATP5MC3, ATP5MF-PTCD1, ATP5PB, ATP5PD, ATP5PF, ATP6V0A4, ATP6V1A, ATP6V1C1, ATP6V1C2, ATP6V1D, ATP6V1E2, ATP9B, ATR, ATRN, ATXN1L, ATXN3, AURKAIP1, AZIN1, B3GNT3, B4GALT5, B9D2, BABAM1, BACC1, BAD, BAG5, BAHD1, BANF1, BARD1, BBIP1, BBOX1, BBS7, BCKDK, BCL7B, BDP1, BECN1, BEST1, BET1, BHLHA15, BICC1, BICD2, BICRA, BICRAL, BIN1, BIRC2, BIVM-ERCC5, BLOC1S1, BLOC1S6, BMERB1, BMP2K, BMP5, BMPR1A, BMS1, BOD1, BOLA3, BOP1, BORA, BPI, BPIFB1, BPIFB3, BPNT2, BRCA1, BRD9, BRF1, BRF2, BRI3, BRIX1, BRPF3, BRS3, BRWD3, BSCL2, BSND, BTBD1, BTBD6, BTF3, BTF3L4, BTN2A1, BUB3, BUD31, C11orf16, C11orf24, C14orf119, C14orf180, C14orf39, C18orf32, C18orf54, C19orf53, C19orf84, C1GALT1, C1QL4, C1orf122, C1orf210, C21orf91, C22orf23, C22orf39, C2orf76, C2orf92, C3orf18, C4orf46, C5orf15, C5orf22, C5orf24, C5orf34, C5orf46, C6orf118, C6orf15, C7orf57, C9orf152, C9orf50, C9orf78, CA10, CA5B, CABP7, CACNA1H, CACNB4, CACNG6, CACTIN, CACUL1, CALCOCO1, CALCOCO2, CALML3, CAMK1, CAMK2D, CAMSAP1, CAMTA1, CANT1, CANX, CAPN13, CAPN7, CAPSL, CAPZA1, CAPZA2, CARD19, CARD8, CARM1, CARTPT, CASD1, CASP14, CASP2, CATSPERH, CAV2, CBLL1, CBY2, CC2D1B, CCDC116, CCDC124, CCDC14, CCDC152, CCDC187, CCDC190, CCDC51, CCDC57, CCDC6, CCDC60, CCDC66, CCDC82, CCDC88A, CCDC9, CCDC93, CCIN, CCKBR, CCL13, CCL18, CCL20, CCL25, CCL7, CCNC, CCNE2, CCNL2, CCNT1, CCP110, CCPG1, CCS, CCZ1B, CD164L2, CD1A, CD1E, CD300LB, CD70, CDADC1, CDAN1, CDC123, CDC20B, CDC23, CDC34, CDC73, CDCA4, CDH16, CDH19, CDIP1, CDK5R2, CEACAM5, CEACAM7, CELA3A, CELA3B, CENPC, CENPS-CORT, CENPU, CEP120, CEP170, CEP250, CEP350, CEP44, CERT1, CES2, CFAP107, CFAP157, CFAP276, CFAP36, CFAP410, CFAP44, CFAP47, CFAP65, CFAP95, CFAP97, CFC1, CFDP1, CFL2, CGB2, CHADL, CHAF1B, CHCHD3, CHCHD5, CHD2, CHEK1, CHKA, CHKB, CHMP2A, CHORDC1, CHRNA1, CIAPIN1, CIB1, CIB2, CIBAR2, CIDEB, CIMIP1, CIMIP2C, CIP2A, CIPC, CKLF-CMTM1, CLCA2, CLCA4, CLCC1, CLDN18, CLDN19, CLDN6, CLDN9, CLEC4M, CLINT1, CLIP4, CLK3, CLK4, CLN6, CLNS1A, CLPB, CLPS, CLPSL1, CLPTM1L, CLPX, CNDP2, CNGB1, CNNM3, CNOT11, CNOT8, CNPY2, CNPY3, CNPY4, CNRIP1, CNTRL, CNTROB, COA4, COA6, COASY, COG2, COG3, COG8, COL6A5, COMMD7, COMMD9, COPE, COPS7A, COPS8, COQ10A, COQ8B, CORO7-PAM16, COX11, COX16, COX5B, COX6B1, COX7A2, COX7B2, COX8A, CPOX, CPSF2, CPSF3, CPTP, CR1L, CR2, CRABP1, CRAMP1, CRAT, CRB2, CRCT1, CREBL2, CRIPTO3, CRLS1, CRNN, CRYGC, CRYGD, CSAG1, CSAG3, CSDE1, CSE1L, CSF3, CSGALNACT2, CSNK2A1, CST1, CST2, CST4, CST5, CSTB, CSTF1, CSTPP1, CT45A1, CT45A10, CT45A2, CT45A3, CT45A5, CT45A6, CT45A7, CT45A8, CT45A9, CTAG2, CTBS, CTC1, CTCFL, CTRB1, CTRB2, CTRC, CTTNBP2NL, CTXN2, CUEDC2, CUL2, CUL9, CWC22, CWH43, CXCL11, CXCL17, CXCL6, CXCR3, CXorf49, CXorf49B, CYB561, CYB5R1, CYP1A2, CYP24A1, CYP26A1, CYP27A1, CYP2A6, CYP2F1, CYP4A22, CYP4Z1, CYREN, CYTH1, CYTH3, DAD1, DAND5, DAP3, DAPK3, DARS1, DAW1, DAZAP1, DBI, DCAF7, DCLRE1B, DCP1A, DCSTAMP, DCT, DCTN3, DCUN1D1, DCUN1D4, DDA1, DDHD1, DDX17, DDX19A, DDX39B, DDX3X, DDX50, DDX51, DECR1, DEF6, DEF8, DEFB1, DEFB126, DENND2C, DENND4A, DENND4C, DENND6A, DERL1, DESI2, DFFA, DGAT1, DGCR8, DGKK, DGKZ, DHRS7, DHX16, DHX29, DIABLO, DIAPH1, DIP2C, DIPK1C, DIRAS2, DIS3L2, DKK4, DLAT, DLEU7, DLG1, DLX1, DLX4, DMBX1, DMRT1, DMRT3, DMRTC1, DMRTC1B, DMTF1, DMWD, DNAAF2, DNAAF5, DNAAF9, DNAJB14, DNAJC14, DNAJC18, DNAJC21, DNAJC27, DNASE2, DNMBP, DOCK5, DOCK6, DOP1A, DORIP1, DPAGT1, DPH7, DPM1, DPM2, DPP8, DPP9, DPPA2, DPPA4, DPY19L3, DPYD, DR1, DRAM2, DRAP1, DRC1, DRG2, DSG3, DST, DTWD1, DUS3L, DUSP11, DUSP14, DXO, DYDC2, DYNC1LI2, DYNC2H1, DYNC2I1, DYNC2I2, DYNC2LI1, DYNLL1, DYNLRB1, DYNLT1, DYNLT2B, DYRK1B, DYRK2, DZIP3, E2F2, E2F8, E4F1, ECD, ECI1, ECSIT, EDAR, EDEM1, EDN2, EEA1, EEF1AKMT1, EFHC1, EFNA2, EFR3A, EFTUD2, EGFL6, EHD3, EHHADH, EI24, EIF1, EIF2AK2, EIF2B4, EIF2S1, EIF3J, EIF3L, EIF4E2, EIF4E3, EIF4ENIF1, EIF4G2, EIF5AL1, EIF6, ELF2, ELFN2, ELK4, ELMO3, ELOB, ELOC, ELOVL6, ELP2, EMC3, EMC4, EME1, EME2, EML4, EMP3, EN2, ENTPD4, ENTREP3, ENY2, EPB41L1, EPB41L2, EPB41L5, EPC2, EPG5, EPHA5, EPPIN, EPS15L1, ERBB2, ERCC5, ERH, ERO1B, ERP44, ETFA, EVPLL, EXOC6B, EXOSC4, EXOSC8, EXTL3, EZHIP, F11R, F8A3, FABP6, FAF1, FAHD2A, FAM120B, FAM13B, FAM156A, FAM161B, FAM162A, FAM181A, FAM193A, FAM216B, FAM234A, FAM76B, FAM81B, FAM89B, FAM91A1, FAM9B, FAM9C, FAN1, FANCA, FAR2, FARP2, FAS, FASLG, FBXL13, FBXL14, FBXL6, FBXO3, FBXO31, FBXO34, FBXO38, FBXO42, FBXO5, FBXO6, FBXW9, FCHO2, FCHSD1, FDPS, FEZ2, FEZF2, FFAR4, FGA, FGD4, FGF10, FGF19, FGF3, FGG, FH, FHIP2A, FHOD1, FIBP, FKBP2, FKBP3, FKBP7, FLAD1, FMNL2, FMO5, FNBP4, FNIP1, FOLR1, FOLR3, FOXA2, FOXI1, FOXI3, FOXK2, FOXL2NB, FOXN1, FOXN3, FOXO4, FOXP4, FRA10AC1, FRYL, FSTL4, FSTL5, FTO, FTSJ1, FUS, FUT5, FXR2, FXYD4, FYN, FYRD1, FZD6, GAB1, GABPB2, GABRA2, GABRA3, GABRG3, GABRQ, GABRR1, GADD45GIP1, GAGE10, GAGE12B, GAGE12C, GAGE12D, GAGE12E, GAGE12F, GAGE12G, GAGE12H, GAGE12J, GAGE13, GALNT1, GALNT11, GALNT4, GALR2, GALT, GAPVD1, GARIN5A, GARRE1, GARS1, GAS2L2, GBA1, GBA3, GCC2, GDF3, GDPGP1, GEMIN7, GEN1, GFM1, GGA2, GGPS1, GGT7, GH1, GK, GLI3, GLOD5, GLP2R, GLRX3, GLYATL2, GMCL1, GMIP, GMPS, GNA11, GNAI3, GNAS, GNG10, GNG5, GNL3L, GNPNAT1, GOLGA1, GOLGA5, GOLGA8J, GOLGA8K, GOLT1A, GON7, GOPC, GORASP1, GORASP2, GOSR1, GOT2, GP2, GPATCH2L, GPATCH8, GPD2, GPN1, GPR12, GPR137, GPR141, GPR15LG, GPR19, GPR87, GPRIN2, GRIN3B, GRK6, GRP, GSDMC, GSG1L, GSK3A, GSK3B, GSKIP, GSS, GSTK1, GSTO1, GSTP1, GTF2A1, GTF2A2, GTF2E1, GTF2H1, GTF2IRD1, GTF2IRD2, GTF3C2, GTF3C3, GTPBP10, GUCD1, GULP1, GYPC, H1-5, H2AC13, H2AC14, H2AC17, H2BC17, H3-3A, H3C11, H3C12, H3C7, H3C8, H4C3, HACD2, HARS2, HAT1, HAUS4, HAUS5, HAUS8, HAX1, HBS1L, HCFC2, HCN4, HDAC10, HDGF, HDLBP, HEATR5B, HEBP1, HEBP2, HECA, HECTD2, HERC2, HERPUD2, HGH1, HHLA2, HINT3, HIPK2, HKDC1, HMBS, HMG20A, HMGXB3, HNF1B, HNF4A, HNF4G, HNRNPA1, HNRNPA1L3, HNRNPA3, HNRNPAB, HNRNPC, HNRNPDL, HNRNPH1, HOXB13, HOXB8, HOXD13, HPSE2, HS3ST4, HS3ST6, HSD17B12, HSD3B2, HSPA8, HTR1E, HTR2C, HTR3A, IAH1, IBSP, ICAM3, IDUA, IER3IP1, IFNAR1, IFT27, IGF2BP1, IGFBPL1, IGFL1, IGFL2, IGFLR1, IGFN1, IGSF23, IKZF5, IL10RB, IL17RC, IL1A, IL7, ILDR1, ILKAP, IMMT, IMP3, INCA1, ING2, INO80, INO80D, INPP5B, INPP5E, INTS10, INTS5, IPMK, IPO13, IPO4, IRGQ, IRX1, ISG20L2, ITGA3, ITGA6, ITLN2, ITPA, ITPRIPL2, IVL, JADE2, JAGN1, JPT2, JSRP1, KANK1, KAT2B, KATNAL1, KCMF1, KCNB2, KCNJ4, KCNK9, KCNS1, KCP, KCTD8, KDF1, KDM4B, KDM6A, KDM8, KHNYN, KIAA0825, KIAA1328, KICS2, KIDINS220, KIF13A, KIF22, KIF24, KIF3B, KIF4B, KIRREL2, KISS1R, KIZ, KLC1, KLF7, KLHDC10, KLHDC4, KLHDC7A, KLK8, KLRG2, KMO, KNSTRN, KPNA4, KPNA5, KRAS, KRI1, KRT2, KRT75, KRT81, KRT86, KRTAP2-3, KRTCAP2, KSR2, L3HYPDH, L3MBTL3, LACTB2, LAMB2, LAMTOR1, LAMTOR3, LAMTOR5, LARGE1, LARP6, LARP7, LATS1, LBHD1, LBR, LCN1, LDAF1, LDHB, LDLRAD1, LETM2, LGALS9B, LGALS9C, LGSN, LHX1, LHX2, LIG3, LIMK1, LIN28B, LIN9, LINGO4, LIPF, LIX1, LKAAEAR1, LMF2, LMO1, LMO4, LNP1, LOC102723475, LOC102724594, LONRF1, LPCAT2, LPIN3, LRBA, LRCH4, LRIG2, LRIG3, LRRC26, LRRC37B, LRRC42, LRRC55, LRRFIP2, LRRK1, LRRTM3, LRRTM4, LRTM2, LSM11, LSM14B, LSM3, LTBP3, LY6G5B, LYG2, LYPD2, LYST, MACF1, MACIR, MAFA, MAFG, MAGEA1, MAGEA10, MAGEA11, MAGEA12, MAGEA3, MAGEA4, MAGEA6, MAGEA8, MAGEA9, MAGEA9B, MAGEC1, MAGEC2, MAGEF1, MAGOH, MAGT1, MAIP1, MAJIN, MALRD1, MAMLD1, MAN2A1, MAN2B1, MANF, MAP1S, MAP2K3, MAP3K3, MAP3K4, MAP4K3, MAPK7, MAPKAP1, MAPKAPK5, MAPRE1, MAPRE2, MARK4, MAST2, MATN4, MBD2, MBLAC1, MBTD1, MC4R, MCIDAS, MCM3, MCM6, MDH1, ME2, MEAF6, MED14, MED17, MED18, MED22, MEF2D, MEIG1, MEIS2, MESP2, METAP1, METTL13, METTL16, METTL5, METTL9, MFN1, MFSD6L, MIB2, MIGA2, MIIP, MINDY2, MIX23, MKKS, MKNK1, MLLT6, MMACHC, MMADHC, MMD, MMGT1, MMP1, MMP10, MMP12, MMP13, MMP21, MMUT, MNMIP1, MOB1B, MOCS3, MOGAT2, MON2, MORC2, MORF4L2, MOSMO, MOSPD3, MPC2, MPG, MPPED1, MPRIP, MPV17, MRAP, MROH2A, MRPL10, MRPL11, MRPL18, MRPL2, MRPL22, MRPL3, MRPL30, MRPL33, MRPL34, MRPL35, MRPL37, MRPL38, MRPL42, MRPL49, MRPL57, MRPL9, MRPS10, MRPS15, MRPS21, MRPS22, MRPS30, MRPS34, MRPS35, MRPS7, MRS2, MSI2, MSL1, MSTO1, MT1HL1, MTBP, MTHFS, MTMR2, MTOR, MTX2, MTX3, MUC21, MUC7, MUS81, MXD3, MYBPC1, MYBPH, MYBPHL, MYCBP2, MYD88, MYG1, MYH1, MYH2, MYH7, MYL2, MYL6, MYL7, MYNN, MYO19, MYO3B, MYO6, MYO9A, MYOD1, MYOZ2, MZF1, N4BP2L2, NAA11, NAA15, NAA16, NAA20, NAA25, NAA50, NAB1, NACC2, NADK2, NAE1, NAGLU, NAT9, NBAS, NBPF11, NBPF12, NBPF15, NBPF20, NBPF8, NBPF9, NCAPD3, NCAPH2, NCBP2, NCEH1, NCKIPSD, NCMAP, NCOA6, NDC1, NDFIP2, NDST2, NDUFA2, NDUFA5, NDUFAB1, NDUFB10, NDUFB11, NDUFB4, NDUFB5, NDUFB7, NDUFB9, NDUFC2, NDUFS1, NDUFS6, NDUFV2, NECAP1, NECTIN2, NEDD8, NEFL, NEFM, NEIL3, NEK2, NEK3, NEK9, NEMP2, NENF, NETO1, NEURL3, NEURL4, NFRKB, NGB, NGDN, NHLRC3, NICN1, NIFK, NIN, NIPA2, NIPSNAP2, NIPSNAP3A, NIT1, NKAPD1, NKAPL, NKIRAS2, NKX2-1, NKX2-8, NLGN4Y, NLRP7, NMU, NNT, NOA1, NOG, NOL8, NOMO1, NOP14, NOP2, NOP53, NOTUM, NPAP1, NPC1, NPFFR2, NPHS1, NPM1, NR1H4, NR2C1, NR2C2, NRDE2, NRG3, NSMAF, NSMCE1, NSMCE4A, NT5C, NT5C1B-RDH14, NT5C3B, NT5DC4, NTN3, NUDCD2, NUDT13, NUDT19, NUDT5, NUDT7, NUMBL, NUP155, NUP62, NUP85, NUP93, NUTF2, NXF1, NXF2, NXF2B, NXPH2, OAZ3, OBP2A, ODAM, ODF2, ODF2L, OGT, OLFM3, ONECUT3, OOEP, OPHN1, OPRK1, OPRPN, OR1N1, OR2B6, OR2W3, ORMDL2, ORMDL3, OSBPL1A, OSGEP, OST4, OSTC, OTUB1, OTUD7A, OXSM, P2RX3, P3H1, P4HB, PADI3, PAEP, PAFAH1B2, PAGE1, PAGE2B, PAGE4, PAGE5, PAICS, PAIP1, PAK2, PAN3, PARL, PARP1, PARP12, PARP14, PARP4, PARP6, PARP8, PARS2, PASD1, PATJ, PATL1, PAX2, PBK, PCBP4, PCCB, PCDH11X, PCDH11Y, PCDH8, PCDHB1, PCDHB9, PCNT, PCNX4, PDCD2L, PDCD5, PDCL2, PDE4DIP, PDE6G, PDE8A, PDHB, PDIA3, PDPK1, PDYN, PEAR1, PECR, PEDS1, PEDS1-UBE2V1, PENK, PEX1, PEX2, PEX5, PFDN1, PFKFB3, PFN1, PGAP6, PGC, PGLS, PGLYRP4, PGS1, PHACTR4, PHB1, PHF19, PHF21B, PHF3, PHF6, PHF7, PHOX2A, PHTF2, PI16, PI4KA, PICK1, PIDD1, PIGK, PIGL, PIGS, PIGU, PIKFYVE, PIP4K2B, PIP4K2C, PIP4P1, PIP5K1A, PISD, PITHD1, PKD1, PKHD1, PKP4, PLA2G2D, PLA2G3, PLBD2, PLCD4, PLD2, PLD5, PLEKHA3, PLEKHA5, PLEKHJ1, PLGRKT, PLLP, PLOD2, PLPPR1, PLXNB2, PM20D2, PMM1, PMPCA, PNLIP, PNN, POFUT1, POGK, POGLUT3, POLDIP3, POLE, POLE3, POLK, POLN, POLR2D, POLR2G, POLR2I, POLR2J, POLR2L, POLR3E, POLRMT, POMT1, PON2, POPDC2, POT1, POTEC, PP2D1, PPA2, PPARA, PPCS, PPIA, PPM1G, PPME1, PPP1CA, PPP1R11, PPP1R12C, PPP1R14D, PPP1R16A, PPP1R42, PPP1R7, PPP1R8, PPP2R5A, PPP3CC, PPP3R1, PPP6C, PPT2, PPWD1, PQBP1, PRB2, PRB3, PRCC, PRDX3, PRDX4, PRDX6, PRELID3A, PRKAB2, PRKAR1B, PRKCA, PRKCD, PRKCI, PRKD3, PRKN, PRL, PRMT7, PRMT9, PROM2, PRPF31, PRPF39, PRPF8, PRR13, PRR14, PRR14L, PRR5-ARHGAP8, PRR9, PRRT3, PRSS22, PRSS33, PRUNE1, PRXL2B, PSEN1, PSMA1, PSMA2, PSMA4, PSMA6, PSMB2, PSMB5, PSMC2, PSMD10, PSMD12, PSMD5, PSMD8, PTBP2, PTCD1, PTDSS1, PTDSS2, PTER, PTGER1, PTGR3, PTH2R, PTMA, PTMS, PTPMT1, PTPN21, PTPRZ1, PTRH1, PVALB, PWP1, PYY, R3HDM1, RAB10, RAB11A, RAB11FIP2, RAB11FIP5, RAB12, RAB19, RAB3IL1, RAB3IP, RAB4A, RAB8B, RABEP1, RABGAP1L, RABL2A, RABL2B, RAD54L2, RAE1, RALA, RALGAPA1, RANBP10, RAP1A, RAP2B, RARS1, RASA1, RASA2, RASSF10, RAVER1, RBBP6, RBBP8NL, RBFOX2, RBL2, RBM12B, RBM19, RBM27, RBM38, RBM39, RBM4B, RBM7, RBM8A, RBMS3, RBSN, RC3H2, RCC1, RCC1L, RCC2, RCN2, RD3, RDH11, RDM1, RECQL, RECQL5, REG1B, RELCH, RETSAT, REV1, REXO1, RFNG, RFX1, RFX5, RGP1, RGPD3, RGS12, RGS9BP, RHBDD2, RHEB, RHOG, RHOT2, RIC1, RIIAD1, RIMOC1, RIPPLY3, RLN2, RMI1, RNASEL, RNF103-CHMP3, RNF126, RNF138, RNF141, RNF146, RNF149, RNF181, RNF185, RNF208, RNF223, RNF26, RNF34, RNF6, RNF7, RNPEP, ROBO1, ROMO1, ROR2, ROS1, RPE, RPL17-C18orf32, RPL21, RPL22, RPL27, RPL28, RPL38, RPN1, RPP14, RPS13, RPS3A, RPS6KB1, RPSA, RRN3, RRP36, RRP7A, RSAD1, RSPH6A, RSRC2, RTBDN, RTL1, RTN3, RUBCN, RUFY1, RUFY2, RUSC2, RWDD1, S100A13, S100A16, S100A5, S100A7A, S100PBP, SAA4, SAC3D1, SACK1B, SACK1E, SAFB, SAFB2, SAGE1, SAMD8, SAP30BP, SAP30L, SAV1, SBK2, SBNO1, SCARF2, SCGB1A1, SCGB1D1, SCGB1D2, SCGB1D4, SCGB2A1, SCOC, SCRN2, SCTR, SDHAF2, SDHAF3, SDHAF4, SDHC, SDHD, SDR39U1, SEC22C, SEC24A, SEC24B, SEC31B, SEC63, SEH1L, SENP5, SENP7, SEPHS2, SERINC4, SERPINA10, SERPINA6, SERPINB10, SERPINB11, SERPINB13, SERPINB3, SERPINB6, SERPINB7, SERPIND1, SERTAD2, SERTM2, SESTD1, SETBP1, SETD6, SF1, SF3B4, SFMBT1, SFPQ, SFXN3, SGCB, SGO2, SGPL1, SH2B1, SH3BGRL3, SH3D19, SHARPIN, SHFL, SHH, SHPRH, SIAH3, SIGIRR, SIGMAR1, SIN3B, SINHCAF, SIRPG, SIRT1, SIVA1, SIX3, SKIC8, SKOR2, SLBP, SLC11A2, SLC12A7, SLC12A9, SLC13A2, SLC16A2, SLC18A3, SLC20A2, SLC22A17, SLC25A11, SLC25A12, SLC25A17, SLC25A19, SLC25A21, SLC25A23, SLC25A24, SLC25A28, SLC25A44, SLC25A53, SLC30A1, SLC30A2, SLC35A3, SLC35A4, SLC35D3, SLC35D4, SLC35F6, SLC37A3, SLC38A8, SLC39A10, SLC39A13, SLC39A9, SLC44A1, SLC49A4, SLC52A1, SLC5A5, SLC5A8, SLC6A14, SLC6A20, SLC6A3, SLC7A14, SLC9A1, SLC9A2, SLC9A4, SLC9B2, SLC9D1, SLCO1B3, SLCO4C1, SLITRK3, SMAD5, SMAP1, SMC5, SMIM10L1, SMIM15, SMIM30, SMIM43, SMNDC1, SMR3B, SNAPC3, SNAPIN, SNRNP27, SNRNP40, SNRPB, SNRPB2, SNRPD1, SNRPD3, SNRPE, SNTN, SNX12, SNX21, SNX32, SNX4, SNX6, SON, SORCS3, SOST, SOWAHB, SOX11, SOX21, SP8, SPAG11A, SPAG11B, SPATA13, SPATA33, SPATA9, SPCS1, SPDYA, SPG21, SPHK2, SPHKAP, SPINK7, SPOPL, SPOUT1, SPPL2A, SPRR1A, SPRR1B, SPRR2A, SPRR2D, SPRR2E, SPRR3, SPSB2, SPSB3, SPSB4, SPTBN1, SPTLC1, SREK1, SRPK1, SRPK2, SRPRB, SRSF11, SRSF4, SSBP2, SSH1, SSX1, SSX2IP, SSX4, SSX4B, SSX5, ST13, ST20-MTHFS, ST3GAL6, ST6GALNAC3, ST7, ST8SIA2, STAMBP, STAP1, STARD3, STARD7, STAT1, STAT5A, STAT6, STAU1, STAU2, STIM2, STIMATE-MUSTN1, STK32C, STK4, STMN2, STMND1, STOML2, STOML3, STRADA, STRIP1, STRN, STX10, STX16, STX4, STX6, STYK1, SUCLG1, SUGCT, SUGP2, SUMF1, SUMO1, SUPT4H1, SURF6, SUSD6, SUV39H2, SYCE3, SYCP3, SYDE1, SYNE1, SYNJ2BP-COX16, SYNRG, SYT13, SYT4, SZT2, TAB1, TAB3, TAF13, TAF2, TAFAZZIN, TAGLN2, TALDO1, TANK, TARS2, TARS3, TBC1D13, TBC1D16, TBC1D2, TBC1D31, TBCB, TBCEL, TBKBP1, TBL1X, TCAF1, TCEA1, TCF25, TCF7L1, TCOF1, TCTN1, TDP2, TDRD1, TDRD5, TEAD2, TECR, TEDC1, TELO2, TENT4A, TEP1, TEPSIN, TERT, TEX11, TEX2, TEX264, TFG, TGM5, THADA, THAP7, THAP8, THOC1, THOC7, THOP1, THSD1, THUMPD3, THYN1, TIA1, TIFAB, TIMCC, TIMD4, TIMM17A, TIMM17B, TIMM23, TIMM44, TIMM50, TIMM8A, TK2, TLE5, TLR3, TM2D3, TM4SF4, TMA7, TMBIM6, TMCC1, TMCO1, TMED9, TMEM106B, TMEM138, TMEM14C, TMEM161B, TMEM165, TMEM167A, TMEM167B, TMEM171, TMEM175, TMEM183A, TMEM190, TMEM205, TMEM223, TMEM258, TMEM41A, TMEM43, TMEM50A, TMEM50B, TMEM52B, TMEM61, TMEM63B, TMEM69, TMEM72, TMEM87B, TMF1, TMPRSS11A, TMPRSS11B, TMPRSS11D, TMPRSS11E, TMSB4X, TMUB2, TMX2, TNF, TNFRSF9, TNFSF11, TNFSF12, TNIP3, TNMD, TNPO3, TNRC6A, TNRC6C, TOLLIP, TOM1, TOMM22, TOMM40, TOMM5, TOMM6, TOP1, TOP6BL, TOPBP1, TP53, TP53I13, TP53TG3, TP53TG3B, TP53TG3C, TP53TG3E, TP53TG3F, TPCN2, TPGS2, TPK1, TPM4, TPP2, TPPP2, TPRG1L, TPSG1, TPT1, TRA2A, TRAK1, TRAPPC1, TRAPPC11, TRAPPC12, TRAPPC3, TRAPPC4, TRAPPC9, TRARG1, TREML2, TRIM15, TRIM2, TRIM23, TRIM4, TRIM41, TRIM43, TRIM52, TRIOBP, TRIP11, TRIQK, TRMT10B, TRMT13, TRMT2A, TRMU, TRPM7, TRPM8, TRUB1, TRUB2, TSG101, TSNAX, TSPYL4, TSR1, TSR3, TTBK2, TTC1, TTC19, TTC21B, TTC38, TTI1, TTLL10, TTLL11, TTLL5, TTPA, TTYH3, TUBB, TUBE1, TUBGCP3, TVP23C, TWF1, TXLNG, TXNDC12, TXNDC15, TXNL1, TXNL4A, TXNRD2, TYW1, TYW2, TYW3, UBA1, UBA5, UBAP2, UBD, UBE2A, UBE2D1, UBE2D2, UBE2E1, UBE2E2, UBE2G1, UBE2J2, UBE2K, UBE2L3, UBE2M, UBE2N, UBE2O, UBE2Q1, UBE2W, UBL3, UBL5, UBL7, UBN1, UBN2, UBR1, UBXN2B, UBXN6, UCHL3, UCK1, UFD1, UFSP2, UGT2B7, UGT3A2, UIMC1, ULBP1, ULK1, ULK2, ULK3, UMODL1, UMPS, UNC93A, UNG, UPF3A, UPK1B, UQCR10, UQCR11, UQCRC1, UQCRH, URGCP, URGCP-MRPS24, UROS, USB1, USP10, USP14, USP15, USP20, USP28, USP3, USP39, USP53, USP6NL, UTP20, UTP23, UTP25, UTP4, UTP6, UXS1, VAMP2, VASH1, VBP1, VDAC1, VDAC2, VDAC3, VGLL1, VMA21, VPREB3, VPS13A, VPS13C, VPS16, VPS25, VPS26A, VPS29, VPS36, VPS37B, VPS53, VPS54, VPS72, VRK1, VSTM1, VSTM2B, VTA1, WAPL, WASF1, WASF3, WDFY1, WDFY2, WDHD1, WDR13, WDR3, WDR35, WDR43, WDR5, WDR55, WDR5B, WDR77, WDR87, WHR1, WNT3A, WNT7A, WNT7B, WSB2, WTIP, WWC2, WWP2, XAGE1A, XAGE2, XDH, XKR7, XPA, XPOT, XRCC1, XRN1, YARS1, YBX1, YES1, YIPF2, YIPF3, YIPF4, YIPF5, YJU2B, YTHDC1, YTHDF1, YWHAB, YWHAE, YWHAH, ZBBX, ZBED2, ZBTB1, ZBTB17, ZBTB20, ZBTB33, ZBTB40, ZBTB47, ZBTB48, ZC3H14, ZC3H15, ZC3H18, ZC3H6, ZDHHC20, ZDHHC23, ZDHHC5, ZDHHC6, ZDHHC7, ZDHHC9, ZFC3H1, ZFHX3, ZFP42, ZFP90, ZFPL1, ZFYVE21, ZFYVE26, ZFYVE27, ZFYVE9, ZG16B, ZGPAT, ZIC2, ZIC3, ZIC4, ZIC5, ZMPSTE24, ZMYM5, ZMYND8, ZNF101, ZNF12, ZNF142, ZNF160, ZNF211, ZNF219, ZNF222, ZNF224, ZNF23, ZNF234, ZNF248, ZNF263, ZNF274, ZNF284, ZNF287, ZNF302, ZNF318, ZNF324B, ZNF333, ZNF335, ZNF33B, ZNF35, ZNF354B, ZNF362, ZNF397, ZNF445, ZNF468, ZNF507, ZNF532, ZNF558, ZNF573, ZNF579, ZNF582, ZNF587, ZNF620, ZNF623, ZNF624, ZNF639, ZNF641, ZNF668, ZNF672, ZNF675, ZNF683, ZNF692, ZNF70, ZNF716, ZNF729, ZNF77, ZNF783, ZNF787, ZNF791, ZNF84, ZNF862, ZNF875, ZNFX1, ZNHIT1, ZNRD2, ZRSR2, ZSCAN18
